Paper: PMC10134019
Gene lists read by software from the paper's tables and supplementary files (Rummagene). Names were converted to human gene symbols, whatever the organism studied; row order is not kept.

Column: jmir_v25i1e43607_app2.docx-3-
Caption: truncation of the terms, and wildcards were considered in the search query when applicable. **Multimedia Appendix 2**
Genes (14): RPS18 RPS21 RPS24 RPS19 RPS23 RPS17 RPS5 RPS16 PSMD1 RPS20 RPS26 RPS15 RPS13 RPS25
